Source: Rummagene, which extracts columns of genes from supplementary tables. Genes are given as human symbols even where the study used another organism, and not in the table's order.

Genes (5): BMPR1A EFCC1 FERMT2 RBPMS SHH
Column: v1.xml-Table_2-Gene

Paper: PMC7116598
